Paper: PMC7734211
Gene lists read by software from the paper's tables and supplementary files (Rummagene). Names were converted to human gene symbols, whatever the organism studied; row order is not kept.

Column: fimmu-11-584521.nxml--Unnamed_1
Caption: niche, engage in similar cross-talk and could sense similar factors ( Figure 1 , **Table 2**)  Environmental factors and sensorsSensor*HIF1A (effector)GPR65NFAT5PIEZO1RARGVDRSLC16A1(transporter)AHRGPR183P2RX7ADRB2NMUR1GPR171
Genes (11): RARG, GPR171, PIEZO1, AHR, VDR, NFAT5, ADRB2, GPR65, NMUR1, P2RX7, GPR183
